Paper: PMC6011198
Source: Rummagene, which extracts columns of genes from supplementary tables. Genes are given as human symbols even where the study used another organism, and not in the table's order.

Column: 13229_2018_219_MOESM1_ESM.xlsx-Table_S3-Unnamed_1
Caption: accidents, and more control donors died from infection and heart failure (see Additional file **1**)  Table S1. Detailed information of all patients and controls whose brain samples were used in this study. Table S2. Possibly deleterious variants in known ASD and ID genes. Table S3. DEGs identified in undifferentiated cells. Table S4. DEGs identified in differentiated cells. Table S5. Validation of RNA-Seq using RT-qPCR on Fluidigm array. Table S6. Top 20 cannonical pathways deregulated in undifferentiated cells. Table S7. Top 4 nodes enriched for protein-protein interaction as calculated by ClusterOne Plugin. Table S8. Top 20 cannonical pathways deregulated in the cell cycle modules of differentiated cells. Table S9. Top 20 cannonical pathways deregulated in the cell neuronal modules of differentiated cells. Table S10. Cell type enrichment analysis of DEGs from the Cell Cycle and Neuronal Modules. (XLSX 888 kb)
Genes (1062): ABCA1, ABCA7, ABCB1, ABCD1, ABI3BP, ABL2, ABRAXAS1, ABTB2, ACACB, ACBD4, ACER2, ACHE, ACLY, ACSS1, ACSS2, ACSS3, ACTA2, ACTG2, ACTN1, ACTN4, ADA, ADA2, ADAM19, ADAM9, ADAMTS15, ADAMTS9, ADAMTSL1, ADARB1, ADCY2, ADD2, ADGRB2, ADGRG1, ADGRG6, ADGRL3, ADGRL4, ADM, ADSS1, AEN, AGER, AGPAT2, AHCYL2, AHR, AK4, AK5, AKAP6, ALKAL2, ALPK2, AMOTL2, AMPH, ANK2, ANKLE1, ANKRD1, ANKRD18B, ANKRD35, ANKRD6, ANKS1B, ANOS1, ANXA1, ANXA11, ANXA2, ANXA4, AP4S1, APCDD1, APLN, APOC1, APPL2, AQP4, ARAP3, ARHGAP18, ARHGAP26, ARHGAP28, ARHGAP29, ARHGAP31, ARHGAP42, ARHGAP6, ARID3A, ARL4A, ARL4C, ARMCX1, ARMCX2, ARPC1B, ARRDC4, ARSJ, ASB1, ASCC3, ASTN2, ATF3, ATG4A, ATG9B, ATIC, ATP10D, ATP1A2, ATP1A3, AVEN, AXIN2, AXL, B2M, B3GAT3, B4GALT1, BAALC, BAG3, BAX, BCAN, BCAR1, BCL2, BCL3, BCL6, BDH1, BDNF, BEND5, BGN, BHLHE40, BICRAL, BLOC1S3, BMAL2, BMPR1B, BOC, BOK, BRME1, BTN3A2, BTN3A3, C11orf24, C12orf76, C14orf132, C14orf93, C1QTNF6, C1orf216, C2orf72, C3orf18, C3orf70, C5, C8orf82, CA2, CA8, CACNA1B, CACNA2D1, CACNG4, CALD1, CAMK2A, CAMKMT, CAMLG, CAP1, CAPG, CAPN5, CAPS2, CARD10, CARD19, CASZ1, CAV1, CAV2, CAVIN1, CAVIN4, CC2D2A, CCDC121, CCDC152, CCDC160, CCDC80, CCDC85B, CCDC85C, CCDC91, CCND1, CCND3, CCNG2, CCNYL1, CD248, CD274, CD36, CD4, CD58, CDC42EP1, CDC42EP3, CDC42EP4, CDC42EP5, CDH20, CDH3, CDH6, CDHR1, CDK5R1, CDKN1A, CDKN1C, CDKN2D, CDO1, CDON, CDR2, CDT1, CECR2, CELF3, CELF5, CELSR3, CENPB, CENPV, CFH, CGNL1, CHL1, CHPF, CHRNA1, CHST14, CHST2, CHST3, CISH, CLCN5, CLCN6, CLDN19, CLMP, CMKLR2, CNKSR2, CNN1, CNTNAP1, CNTNAP2, COBLL1, COL13A1, COL1A1, COL24A1, COL4A1, COL5A2, COLGALT1, COLGALT2, COQ10B, COX17, CPAMD8, CPEB2, CPNE4, CRB1, CREBBP, CREM, CRHBP, CRIM1, CRYBA1, CSF1, CSPG5, CSRNP1, CSRP1, CTNNA2, CTNND2, CTSC, CX3CL1, CXCR4, CXXC5, CYP1B1, CYP26A1, CYP27A1, CYP51A1, DAB2, DACT3, DAPK2, DBP, DDB2, DERL3, DHCR24, DHCR7, DIAPH2, DISC1, DKK2, DLGAP1, DLK1, DNAH14, DNAJC1, DNMBP, DOCK6, DOK4, DOK5, DPP7, DPYD, DPYSL3, DSC2, DTNA, DTWD2, DTX4, DUSP4, DYNLT5, DZIP1, EBP, ECE1, ECM1, EDA2R, EDIL3, EDN1, EDNRB, EFCC1, EFHC1, EFNB3, EGFL7, EGR2, EHD2, EHD4, EIF2B3, EIF3CL, EIF4A1, EIF4E3, ELAPOR2, ELK3, EMC10, EME2, EMID1, EML2, EMP1, ENC1, ENDOD1, ENOX2, ENPP1, EPB41L3, EPC2, EPCIP, EPHA2, EPHA3, EPHA7, EPHB2, EPM2A, EPM2AIP1, EPN2, ERG28, ERMAP, ERO1B, ESRRG, ETS1, EXOC3L1, EXOC3L2, F11R, FABP7, FADS3, FAM110C, FAM117A, FAM124A, FAM184A, FAM20C, FAM222A, FAM78A, FAS, FBN3, FBXL2, FBXO17, FBXO36, FDXR, FGF10, FGF12, FGF13, FGFR2, FHL2, FHOD1, FILIP1L, FKBP9, FLI1, FLNB, FLNC, FNDC3B, FOS, FOSL1, FOSL2, FOXB1, FPGT, FRAS1, FREM2, FRMD4A, FRMD6, FRY, FST, FURIN, FUT9, FZD1, FZD5, FZD6, FZD7, GABPB2, GABRB3, GADD45A, GADD45B, GALNS, GAP43, GASK1B, GATM, GCNT2, GDF15, GLDN, GLIPR1, GLRX, GLRX2, GLS, GNAO1, GNB1L, GNB3, GNG11, GNPDA1, GPC3, GPR155, GPR173, GPR20, GPRASP3, GPRC5B, GPSM3, GRAMD1B, GRAMD1C, GREB1L, GRIA1, GRIP1, GUCA1A, H2AC6, H2BC21, H2BC5, HACD4, HAGHL, HAP1, HBEGF, HCFC1R1, HDAC9, HEATR3, HECW2, HELZ2, HES5, HES6, HGF, HIVEP2, HK1, HLA-A, HLA-B, HMGCLL1, HMGCR, HPS1, HS1BP3, HS3ST1, HS3ST3B1, HSCB, HSD17B14, HSPA4L, HSPB1, ICA1, ICAM1, ID2, ID3, ID4, IDS, IER3, IER5, IER5L, IFFO2, IFI16, IFI44L, IFNAR2, IGBP1, IGFBP3, IGFBP4, IGSF9, IL11, IL13RA1, IL13RA2, IL17RD, IL1RAP, IL27RA, IL6ST, ING3, INHBA, INPP1, INPP5D, INPP5F, INSIG1, INSM1, IRAG1, IRAK1BP1, IRS1, IRX1, IRX3, IRX5, IRX6, ITGA1, ITGA2, ITGA3, ITGA5, ITGA6, ITGA7, ITGA9, ITGAE, ITPKB, ITPRIP, ITPRIPL2, JAG2, JAK2, JCAD, JMJD6, JMY, JPH2, JPH4, JUNB, KANK2, KAT6B, KAZALD1, KBTBD7, KBTBD8, KCNC1, KCND3, KCNH1, KCNIP2, KCNJ2, KCNJ5, KCNJ6, KCNK10, KCNN1, KCTD12, KDR, KHDRBS2, KIAA1217, KIAA1549, KIF21A, KIFC3, KLF10, KLHDC8A, KLHL24, KRT10, L1CAM, LAMA2, LAMC1, LAPTM5, LASP1NB, LETMD1, LFNG, LGALS1, LGALS8, LGR4, LHPP, LIF, LIMA1, LIMD1, LIMS1, LIPG, LIX1, LMO3, LMO7, LOC400499, LOX, LOXL2, LPAR4, LPL, LRATD2, LRIG3, LRP2, LRRC17, LRRC34, LRRC4, LRRC49, LRRC7, LRRC8C, LSAMP, LSS, LTBP1, LTBP2, LUM, LYST, LZTFL1, MAF, MAFF, MALT1, MAMDC2, MAMDC4, MAML3, MAN1A1, MAN1C1, MAN2A1, MAP1A, MAP2K6, MAP3K14, MAP3K6, MAPK10, MAPK8IP1, MAST4, MBNL3, MCAM, MCC, MCTP1, MEF2C, METRNL, MFAP3L, MGAT5, MICALL2, MIDEAS, MKRN3, MLH3, MLLT3, MMD, MMP10, MMP11, MMP2, MRPL33, MTCL1, MTHFD1L, MTHFR, MTMR11, MTTP, MVD, MVK, MXRA5, MYB, MYBL1, MYH9, MYL12A, MYL12B, MYO3A, MYOF, NAALAD2, NACC2, NAV1, NCAN, NCEH1, NDNF, NDRG4, NDUFAF2, NDUFAF8, NEBL, NEFH, NELL2, NETO1, NEU1, NFE2L2, NFE2L3, NFKB2, NFKBIE, NFKBIL1, NFKBIZ, NFS1, NHERF2, NHSL3, NIBAN2, NID1, NKD2, NLGN1, NLGN4X, NMNAT2, NMRAL1, NOA1, NOB1, NOD1, NPY2R, NR1D2, NR2F1, NR2F2, NRG3, NRG4, NRXN2, NSDHL, NT5DC2, NT5E, NTNG1, OAF, OLFML2B, OPN1SW, OPTN, ORC1, OSBPL5, OSMR, P3H2, PAK3, PALMD, PANK1, PAPPA, PARD3B, PARVA, PATJ, PAX6, PBX1, PC, PCDH1, PCDH10, PCDH15, PCDH17, PCDH18, PCDH8, PCDHA2, PCDHB5, PCDHGB1, PCDHGB4, PCDHGC3, PCIF1, PCK2, PCSK5, PCSK9, PCYT1B, PCYT2, PDE4A, PDGFB, PDGFRB, PDP1, PDP2, PEA15, PEAR1, PELI2, PER3, PFKP, PGGHG, PGPEP1, PHLDA3, PHLDB3, PHYH, PI15, PIDD1, PIEZO2, PIGM, PIGZ, PIK3C2B, PIK3CD, PIM1, PIM3, PKIB, PLA2G15, PLA2G3, PLA2G4A, PLAAT3, PLAGL1, PLAU, PLAUR, PLCB2, PLCE1, PLD1, PLGRKT, PLIN2, PLK2, PLK3, PLOD3, PLP1, PLPP3, PLS1, PLS3, PLXND1, PMAIP1, PMEL, PNCK, POLR3G, POSTN, PPFIA2, PPFIBP1, PPFIBP2, PPM1L, PPP1R14C, PRADC1, PRDM8, PREX2, PRICKLE2, PRIM1, PRKAG2, PRKAR1B, PRKCD, PRKG1, PROS1, PRR13, PRUNE2, PTCH1, PTCHD4, PTGFRN, PTGIS, PTPN14, PTPRU, PXDN, PXN, QNG1, RAB11FIP1, RAB27A, RAB33A, RASAL2, RASSF3, RASSF4, RBM20, RBM4B, RBMS3, RCAN1, RCBTB2, REEP1, REXO2, RFLNB, RFTN1, RFX2, RGMA, RGS5, RGS9, RHBDD1, RHBDF1, RHOB, RHOC, RHOU, RIN1, RND2, RNF152, RNF175, RNF207, RNF215, RNF217, ROBO2, ROR1, RORA, RPL36A, RPL39L, RPS27L, RPS6KA6, RRAGB, RRAS, RRBP1, RRM2B, RTL5, RTL6, RTL8A, RTL8B, RTN4IP1, RUNX2, S100A13, S100A16, S1PR1, SALL1, SALL2, SAMD10, SAMD4A, SATB2, SBNO2, SCARF1, SCARF2, SCD, SCN3A, SCN7A, SCN9A, SCRG1, SDK1, SEC24D, SEL1L3, SELENOM, SEMA3C, SEMA3D, SEMA3E, SEMA5A, SEMA7A, SERPINB1, SERPINB8, SERPINE1, SERPINF1, SERTAD1, SESN1, SETBP1, SFRP1, SFRP2, SFXN3, SH2B3, SH3BGRL3, SH3BP1, SHANK2, SHC1, SHF, SHISAL1, SKIDA1, SLC16A3, SLC25A25, SLC25A43, SLC27A5, SLC2A10, SLC2A12, SLC2A14, SLC2A3, SLC35D4, SLC35F2, SLC35F6, SLC40A1, SLC43A3, SLC45A3, SLC66A3, SLC6A6, SLC6A9, SLC7A11, SLC7A3, SLC7A5, SLCO4C1, SLFN13, SLITRK5, SMAD7, SMOC1, SMPDL3A, SNAI2, SNAPC1, SNCAIP, SNRPN, SNX30, SOBP, SOCS2, SOCS3, SOX1, SOX3, SOX6, SOX8, SOX9, SP100, SP9, SPATA18, SPATA7, SPINT2, SPON2, SPP1, SPRING1, SPRN, SPRY1, SPRY4, SPRYD3, SPX, SQLE, SRSF1, SSBP4, SSH1, SSUH2, ST18, ST6GALNAC5, ST8SIA1, STK10, STMN2, STOM, STRA6, STXBP5, SULF2, SULT1A1, SYF2, SYNGR2, SYS1, SYT2, TACC1, TAFA2, TAGLN, TAGLN2, TBC1D17, TCEAL3, TCF7L1, TEDC1, TEKT2, TENM4, TES, TET1, TFAP4, TFB1M, TFPI, TFPI2, TGFB1, TGFB2, TGFBR1, TGFBR2, THEM6, THSD7A, THY1, TIE1, TIGAR, TIMP1, TIPARP, TLCD1, TLR4, TM7SF2, TMC6, TMEM132C, TMEM135, TMEM150C, TMEM151B, TMEM205, TMEM231, TMEM243, TMEM268, TMEM35A, TMEM45A, TMEM71, TMEM87B, TMEM97, TMTC2, TNFAIP3, TNFRSF10B, TNFRSF12A, TNFRSF14, TNFRSF19, TNFRSF1A, TNFRSF1B, TNFRSF21, TNFRSF25, TNNC1, TNS2, TOX, TPST2, TRAF4, TRAM2, TRIB1, TRIM22, TRIM3, TRIM48, TRIM49B, TRIM65, TRIM9, TRPM3, TSC22D1, TSLIG3C, TSPAN18, TSPAN2, TSPOAP1, TUBA1C, TUFT1, TXLNB, TXNRD2, TYSND1, UACA, UBASH3B, UBE2C, UBTD1, UCP2, UGCG, UPP1, USP53, UST, UXS1, VAMP8, VASH2, VASN, VASP, VAV3, VCAM1, VEGFA, VGF, VWA5A, WARS2, WDR5B, WDR72, WDR86, WLS, WNT5A, WNT7A, WNT7B, XRCC1, XYLT1, XYLT2, YBX3, ZBED3, ZBTB16, ZBTB26, ZBTB7B, ZC3HAV1, ZC3HAV1L, ZCCHC24, ZCCHC7, ZFAND4, ZFHX3, ZFHX4, ZFP36, ZIC3, ZMAT3, ZNF135, ZNF16, ZNF33B, ZNF345, ZNF358, ZNF425, ZNF426, ZNF501, ZNF514, ZNF521, ZNF536, ZNF544, ZNF562, ZNF581, ZNF583, ZNF592, ZNF594, ZNF641, ZNF680, ZNF785, ZNF83, ZNF844, ZNF891, ZSCAN12, ZSCAN16, ZSCAN31, ZSWIM5

Column: 13229_2018_219_MOESM1_ESM.xlsx-Table_S4-Unnamed_1
Genes (948): ABCA1, ABCA5, ABCA8, ABCC9, ACAT2, ACP6, ACSS3, ADA2, ADAMTSL1, ADARB2, ADCY1, ADGRB1, ADGRV1, AEN, AHR, AHRR, AJUBA, AK5, AKNAD1, ALPK1, ALPL, ANGPTL2, ANKRD18A, ANKRD35, ANLN, ANO5, ANOS1, ANXA2, ANXA4, APOL2, ARAP3, ARHGAP11A, ARHGAP27, ARHGAP4, ARHGEF19, ARHGEF39, ARHGEF4, ARHGEF6, ARMCX1, ARMCX2, ARMH1, ARRB1, ASF1B, ASIC3, ASPM, ASRGL1, ASS1, ATAD2, ATIC, ATP1A2, ATP1B2, ATP2B4, AURKA, AURKB, BAG2, BCAN, BCL11A, BCL2L12, BCL6, BIRC5, BLM, BMPR1B, BOK, BORA, BRCA1, BRCA2, BRI3BP, BRIP1, BTN3A1, BUB1, BUB1B, C18orf54, C1orf226, C21orf58, C21orf91, C2orf72, C3orf18, C3orf70, C5, C8orf82, CA12, CA8, CACNA2D1, CACNA2D2, CADM3, CADPS, CALB1, CALB2, CAMKV, CAPS2, CASP8, CASZ1, CATSPERG, CAV2, CBFA2T2, CBFA2T3, CBLN2, CC2D2A, CCDC150, CCDC152, CCDC177, CCDC18, CCDC180, CCDC34, CCDC91, CCDC9B, CCN1, CCN2, CCNA2, CCNB1, CCNB2, CCNE2, CCNF, CCSER1, CDC20, CDC25A, CDC25B, CDC25C, CDC45, CDC6, CDC7, CDCA2, CDCA3, CDCA4, CDCA5, CDCA7L, CDCA8, CDH11, CDH7, CDH9, CDK1, CDK2, CDKN1A, CDKN2C, CDKN3, CDT1, CELF4, CENPA, CENPE, CENPF, CENPH, CENPI, CENPK, CENPM, CENPN, CENPO, CENPU, CENPV, CENPW, CEP128, CEP152, CEP55, CERKL, CFAP221, CFAP43, CFAP54, CFAP70, CGNL1, CHAC2, CHAF1A, CHAF1B, CHCHD4, CHEK1, CHEK2, CHRNA3, CHST15, CHST3, CIART, CIP2A, CIT, CKAP2, CKAP2L, CKS1B, CKS2, CLCN4, CLEC18B, CLEC2D, CLN6, CLSPN, CLU, CNGA3, CNR1, CNTN1, CNTN2, CNTN3, CNTN4, CNTNAP3, CNTNAP3B, CNTNAP5, COL24A1, COL27A1, COL2A1, COL3A1, COL5A2, COL6A2, COL9A1, COTL1, CPLX2, CPNE2, CPT1A, CRABP1, CRABP2, CRYL1, CSDC2, CTBS, CTNNAL1, CUX2, CYP51A1, CYP7B1, CYRIA, DBF4, DBF4B, DCX, DDAH1, DDIAS, DEPDC1, DEPDC1B, DEPDC7, DGKA, DGKB, DGKE, DHFR, DIAPH3, DIO3, DIRAS2, DISP3, DKK3, DLG2, DLGAP5, DLL1, DLL4, DNA2, DNAH7, DNAJC1, DNASE2, DNHD1, DNM3, DPF3, DPYD, DRAM1, DSC2, DSCC1, DSEL, DSG2, DSN1, DTL, DTNA, DUSP6, E2F1, E2F2, E2F7, EBF1, EBF2, EBF3, ECT2, EDA2R, EDIL3, EDNRB, EFCAB13, EIF3CL, EIF4EBP1, ELAVL2, ELAVL4, ELL2, EMB, EMC10, EMILIN3, EMP2, EMP3, ENTREP1, EPB41, EPB41L3, EPCIP, EPDR1, EPHA2, EPHA3, EPHB1, EPHB3, ESCO2, ESPL1, ESRRG, EXO1, EZR, F10, F3, FABP5, FABP7, FAM111B, FAM13C, FAM89A, FANCA, FANCD2, FANCG, FANCI, FAT4, FAXDC2, FBN2, FBXO5, FBXW4, FDXR, FEN1, FGF10, FGF14, FGF19, FGF9, FGFR3, FHDC1, FIGN, FIGNL2, FKBP5, FKBP9, FLNC, FLRT1, FLT4, FOXB1, FOXD3, FOXM1, FOXN4, FOXP1, FOXP2, FRZB, FST, FUT8, FUT9, FXYD7, FZD10, FZD6, GAD1, GALNT10, GALNTL6, GAN, GAS2L3, GATM, GBX2, GCNA, GCNT2, GDF11, GEN1, GFRA1, GINS1, GINS2, GINS3, GINS4, GLCE, GLI1, GLIS3, GLRA2, GLRX, GMNN, GNAO1, GNG12, GNG3, GNPDA1, GPD1L, GPM6B, GPR137B, GPR17, GPRASP1, GPRASP3, GPRIN3, GPSM2, GRAMD1B, GREB1, GREM2, GRIA1, GRID2, GRIK1, GRIK2, GRIN1, GRM1, GRM2, GTSE1, H2AX, H2AZ1, HACD4, HAP1, HAS3, HAUS4, HAUS8, HCN1, HELLS, HES1, HHIP, HIC2, HIF3A, HIRIP3, HIVEP2, HJURP, HK2, HLA-A, HLA-B, HLA-C, HMGA1, HMGA2, HMGB2, HMGCLL1, HMMR, HNMT, HPS1, HROB, HSPA12A, HSPB1, HTRA1, HUNK, IDUA, IFI44, IFI44L, IGF2BP1, IGFBPL1, IL11RA, IL13RA2, IL17RC, IMPA2, IMPDH1, IMPG2, INCENP, INHBB, IQCN, IQGAP3, IRAG1, IRS1, IRX1, IRX6, ISG15, ISOC1, ITGA2, ITGA4, ITGB5, ITM2C, ITPKB, JADE1, JAZF1, JPH3, KCNB1, KCNIP2, KIAA1328, KIF11, KIF14, KIF15, KIF18A, KIF18B, KIF20A, KIF20B, KIF22, KIF23, KIF24, KIF2C, KIF4A, KIFC1, KNL1, KNTC1, KPNA2, LAMA2, LAMA4, LAMP5, LASP1NB, LGR5, LHX2, LHX4, LIG1, LIMS2, LIN28A, LIN28B, LIPG, LMF1, LMNB1, LMO1, LMO7, LOC400499, LPL, LRATD2, LRR1, LRRC23, LRRC34, LRRC55, LRRC7, LRRC8C, LRRN2, LTBP3, LUZP2, LY6E, MAB21L1, MAD2L1, MAF, MAFA, MAML2, MAP2K6, MAP3K8, MAPK4, MASP1, MAST4, MASTL, MATN2, MBNL3, MBOAT1, MCM10, MCM2, MCM3, MCM4, MCM5, MCM6, MCM7, MCM8, MDFI, MDGA1, MEF2C, MEGF10, MEIS2, MELK, MERTK, MICALL2, MIS18BP1, MKI67, MKRN3, MLC1, MLH3, MMS22L, MND1, MRC2, MSS51, MTMR11, MTTP, MTUS2, MUC20, MXD3, MXRA8, MYB, MYBL1, MYBL2, MYC, MYO16, MYORG, NALF1, NCALD, NCAPD2, NCAPG, NCAPG2, NCAPH, NDC80, NDE1, NEFM, NEIL3, NEK2, NEMP1, NET1, NETO1, NEUROD1, NEUROD4, NEUROG1, NFIB, NGB, NHLH2, NHSL2, NID1, NIPA1, NKAIN2, NKD1, NKX1-2, NKX6-1, NKX6-2, NLGN3, NMU, NOTCH1, NPTX2, NPTXR, NR3C1, NR6A1, NRIP3, NRM, NRXN3, NSG2, NTNG2, NTRK2, NUAK1, NUDT1, NUDT15, NUF2, NUP210, NUSAP1, OIP5, OLFM1, ONECUT1, ONECUT2, ONECUT3, OPHN1, ORC1, ORC6, OSBPL3, OTP, OTULINL, P2RX3, PACRG, PAK3, PALD1, PAPLN, PAQR6, PARP14, PARP3, PARP9, PARPBP, PATJ, PAX3, PBK, PCDH10, PCDH11X, PCDH15, PCDHA12, PCDHB13, PCDHB4, PCDHB5, PCDHGB4, PCDHGC3, PCGF5, PCLAF, PCNA, PCSK1, PCSK1N, PCSK6, PDE11A, PDE3A, PDE3B, PDGFC, PDGFD, PDGFRB, PDIA5, PDZRN4, PEA15, PER3, PGAP4, PHACTR2, PHACTR3, PHF19, PHLDA1, PHLDA3, PHLDB2, PHYH, PI15, PIEZO1, PIF1, PIM1, PIMREG, PIP4K2A, PKIB, PKMYT1, PKN3, PLAGL1, PLAT, PLCD1, PLEKHA2, PLEKHA4, PLK1, PLK3, PLK4, PLP1, PLPP3, PLPPR2, PLXNA4, PLXNB3, PMP2, PNCK, PNPLA3, POC1A, POLA2, POLD1, POLE2, POLQ, POLR3K, POU2F2, POU3F1, POU6F2, PPARGC1A, PPIL6, PPP1R14C, PPP1R3B, PPP1R3C, PPP2R1B, PPP2R2B, PRC1, PRDM12, PRDM8, PRICKLE2, PRIM1, PRKAR1B, PRKCE, PRMT6, PRMT8, PRPS2, PRSS23, PRTG, PRUNE2, PSTPIP2, PTCHD4, PTGER3, PTGIS, PTGR1, PTN, PTP4A3, PTTG1, PUS7, PXDN, PYROXD2, QNG1, RAB11FIP1, RAB11FIP4, RAB33A, RAB3B, RACGAP1, RAD51, RAD51AP1, RAD54L, RAPGEF4, RARB, RARRES2, RASGRF2, RBMS3, RBP1, RBPMS2, RELN, RFC3, RFC4, RFLNB, RFTN2, RGS4, RHBDD1, RHBDL1, RHBDL3, RHOU, RIC3, RIMBP2, RIMKLA, RIPOR2, RMI2, RNASEH2A, RNF112, RNF180, RNF207, RNF213, RNF220, ROBO1, ROR1, RORB, RPA3, RRAGB, RRM1, RRM2, RTKN2, RTL5, RTL8A, RTL8B, RTP5, RUMY2, RUNX1T1, RYR2, S100A16, S1PR3, SACK1D, SALL4, SAMD10, SAPCD2, SARNP, SASS6, SAT1, SCML1, SCML4, SCN1A, SCN3B, SCRG1, SDC1, SEL1L3, SEMA3E, SERPINB1, SERPINE2, SFRP1, SGO1, SGO2, SH3KBP1, SHCBP1, SHISA2, SHISA4, SHISAL1, SHMT1, SHOX2, SKA1, SKA3, SKIDA1, SKOR1, SLC13A3, SLC15A2, SLC17A6, SLC17A8, SLC1A1, SLC1A3, SLC1A6, SLC22A5, SLC27A5, SLC2A10, SLC2A13, SLC35E3, SLC37A1, SLC4A10, SLC6A9, SLC7A11, SLC7A3, SLC8A2, SLC9A5, SLIT3, SLITRK1, SMC2, SMC4, SMTN, SNCAIP, SNCG, SNTA1, SNX22, SORCS3, SOX5, SOX6, SOX8, SOX9, SP9, SPAG1, SPAG5, SPATA18, SPATA46, SPATS2L, SPC24, SPC25, SPECC1, SPINT2, SPOCK1, SPOCK2, SPOCK3, SPRY3, SPSB4, SRRM4, ST18, STAT6, STIL, STK17A, STK17B, STK32A, STMN2, STRA6, SUSD1, SVIP, SYT17, SYT4, SYT6, SYT7, TAC1, TACC3, TAFA5, TBC1D1, TBC1D31, TCAP, TCEAL2, TCEAL3, TCF19, TCIM, TDRD7, TEDC2, TENM4, TEP1, TFDP2, THBS2, THEM6, TICRR, TIMELESS, TIPARP, TJP2, TK1, TMEFF2, TMEM63C, TMEM97, TMIGD2, TMPO, TNFRSF19, TNR, TNS1, TNS2, TOP2A, TPM2, TPX2, TRAIP, TRHDE, TRIM13, TRIM25, TRIM71, TRIM9, TRIP13, TRMT9B, TROAP, TRPC4, TSHZ2, TSPAN7, TSPOAP1, TTF2, TTK, TUBA1B, TUBB4B, TUNAR, TYMP, TYMS, UBASH3B, UBB, UBE2C, UBE2E2, UBE2S, UBE2T, UCP2, UNC5A, UNCX, VANGL1, VLDLR, VRK1, VSIG10L, VSTM2L, VSX1, VSX2, VXN, WDHD1, WDR62, WDR7, WDR72, WDR76, WDR97, WNT5B, WNT7B, XRCC2, ZBBX, ZBTB38, ZC3HAV1, ZCCHC24, ZFP36L2, ZGRF1, ZIC3, ZNF135, ZNF367, ZNF385D, ZNF630, ZNF680, ZNF688, ZNF783, ZNF785, ZNF792, ZNF90, ZPLD1, ZWINT
